Paper: PMC10953396
Gene lists read by software from the paper's tables and supplementary files (Rummagene). Names were converted to human gene symbols, whatever the organism studied; row order is not kept.

Column: JCPP-65-77.nxml-Table_2-Nearest_gene
Genes (20): COL6A3, CYP11A1, DLGAP2, EPAS1, EPPK1, ERI3, FOXI1, GDPD5, GLRX, IGSF9B, ITGB4, KCNC3, KCTD3, MCF2L, MUCL3, SDCCAG8, SLC4A11, TRAP1, VAV2, ZC3H7A

Column: JCPP-65-77-s001.docx-0-Nearest_Gene
Genes (20): ASIC4, CYFIP1, DACT2, DCAF4L2, EPHA2, EPPK1, FBXL22, FBXW10, FCGBP, GLRX, GTF2I, IGSF9B, MUC2, MUCL3, NEUROD4, SDCCAG8, SHISA6, SHMT2, SNED1, WDR97
